Paper: PMC12187771
Gene lists read by software from the paper's tables and supplementary files (Rummagene). Names were converted to human gene symbols, whatever the organism studied; row order is not kept.

Column: Table1.xlsx-Table_S6-Unnamed_1
Genes (2205): SUGCT HSD17B2 NARS2 FCGR3A TRIP12 TRIB1 BET1L SOX6 REC8 VANGL2 MKLN1 NSFL1C TGM1 NAV2 NTAQ1 CEP95 SEC61A2 PCDH9 MOV10 ARID4B TSFM SLC46A3 NOC2L PRRC2A IDI1 XKR8 DDN SPINT2 UBAP1L GNPDA2 GJD3 CDH3 LMBR1L PLA2G2F NR3C2 LRRIQ4 TMEM87A NSD1 P2RY14 MARCO RHBDF2 SURF4 PMPCA NTN1 KCTD8 PRR30 RASSF1 SNRPD3 IQCC PCGF5 PLA2R1 RREB1 ATP11B TRIM72 RAD23B ABCF3 MARCHF9 ASL IFRD2 SLC43A3 ASPHD1 EHD1 FYN RFT1 CCDC175 MED12L GPR39 DDX49 PRM1 CCDC85B LIMA1 TMEM181 LEO1 POLK FLT3 CORIN XRCC4 SNTG1 CWC27 NOP9 CCNG2 CHRM4 CDH4 LGALS12 PDE7B GRB2 MTCL2 DLG2 SLC38A1 ZNF536 KCTD6 EFEMP2 SLC25A45 BPIFB3 ODC1 KIT MMP13 LYST SORCS1 CENPN SLC52A3 TMEM167A NKPD1 CDKL3 BICD1 ST7L MOSPD3 TGFB1I1 AQP2 PICK1 ARPC2 LMX1B ULK4 RPL5 ERC1 TOGARAM2 ATP1A2 ANAPC5 AIF1 ZNF619 DBNL CIDEC WNK2 ZNF296 CHRNA9 SLC5A2 ZBTB38 MESP2 XXYLT1 PLD6 PLEKHB2 MAN1A1 TESPA1 SLC2A6 PEX5L ARHGAP26 CCL25 C7 SRRM4 BTG2 CFLAR SOCS3 RAB11FIP4 SEC24A ANO2 ARHGAP11A TMBIM1 ZNF48 HACD2 WBP2NL FDFT1 EDAR CLASP2 FUT8 JAG2 MCTP1 ZNF500 SERGEF PSMD3 KRT71 YOD1 PLEKHM3 SLC25A44 TSPAN12 ASB6 THAP6 TMTC1 ATP10D EOMES CCDC136 RICTOR TMEM52 CBLN3 ITSN1 SMIM11 TMEM39B PSME3IP1 DIP2C ARHGAP15 CYREN MARS1 JOSD1 ALOX12 HRH4 AZIN1 GTF2I SCAMP2 TLNRD1 TAF4 DNAJC25 SIAH1 ENTR1 MICU1 NUDT16L1 TLE4 CAPN3 POLD2 DHRS1 CAMKMT MYL7 DCAF8 DACT2 EPS8 ZFHX4 EXOC2 SSC5D PLEKHD1 RABGGTA STAT3 PLCXD3 RALA AHNAK2 SKP1 PNKD ZIC5 CYP24A1 MEIKIN CIMAP1A KIF5A TANC2 CNOT4 ITGB7 UNC5B GOLPH3 CRAMP1 RRN3 CMC2 PSMD13 STK38 PC GTF2H1 ZBTB2 UBE3B CHRNA6 SEPTIN1 LRRC31 ACSM3 HAX1 CDC42BPB TTK OTUB2 P4HA3 SLC45A3 GARIN2 CTNNA3 PTPN4 KHK GRM8 ADAMTS6 CCM2L CEP120 PXK SRGAP1 EPHA4 SLC43A1 EML6 RBP7 SLC30A10 SPSB1 ACOD1 PIGH BACH1 CREB3L2 ARAP2 POMGNT2 WNT1 PCDH17 RAB38 ERC2 UST THSD4 POLR1G PPCDC FDPS SUMO2 MTCH1 GPBAR1 PTGES ACVRL1 NHLH1 SLAMF8 MVB12A ISM1 CEP192 DZANK1 KLHL17 SHOC1 MC2R KPNA6 SPMIP11 CBX4 ARHGEF11 RUVBL1 CDC6 CCDC146 MAPK8 NLRC4 SYNE2 TBX3 ACTR3 OXER1 ZFYVE28 ANKS3 SAP25 IGSF23 RNF38 ZMAT4 NPHP3 BMERB1 PAQR6 NCF4 OIP5 ADGRB3 CCNE1 KHDRBS2 RECQL5 COPE NR1D1 HNF1A CACNA2D1 PTGER4 TMPRSS6 DDX27 CCDC7 FAM193A PKLR BCL2L11 IRF4 JADE2 RAI1 STX18 SPACA1 NT5C PDIA5 PTCH1 NBEAL1 PAN3 PIP4K2A B3GLCT GJC3 MAFB VPS36 ATG13 HYAL1 KANK2 SEMA3D BACH2 MIMS1 EIF2S1 SUB1 POPDC3 SERPINB1 EPB42 LRIG2 PREX1 GANC DDX46 RTF1 CCDC85A BBS1 DRAP1 SV2B ATG4C SERPINC1 PTPN2 NR3C1 KIAA2012 ATP2B2 KRABD3 CALCB KTI12 DUSP23 ITPRID1 PLBD2 SLC25A47 ALKBH3 EGFR RUVBL2 PRM3 ITPKA MANBA PRM2 TAFA3 PCCA P2RX4 CFAP99 UBR1 LANCL2 MECR FHIP1A SMAD7 SHC2 CHMP1B SH2D5 BTBD17 NIPBL PHF10 SH2B3 LRP8 NFE2L1 ANKS1B FGD4 CMAS TXNDC9 RUNDC3B CFAP77 ATP5MK SUDS3 CASC3 KCNE2 SEC61A1 FABP2 ZDHHC24 ITPR1 EVI5 TRHDE RBFOX1 SEC31B TTC33 DYRK1A PICALM WDR19 PHTF1 UBLCP1 FCHSD2 KCNK17 PSMB3 TMEM270 LPCAT2 FGFR2 FRK CDHR3 KCTD17 ARMC9 DLX2 EXOC8 PPP2R2C ICA1 ZNF287 TDP1 GPRC5B MAPDA RAB35 WSB2 GLI2 FOLR3 BPNT2 ATL2 RAB21 BCL2L13 DGKB AKT3 PCDH18 PI16 HCRTR2 LRCH4 SCN4A ZSCAN25 CALU RAB3GAP2 GTF3C5 NUCKS1 DNAJC1 DCLRE1B TUBA8 HPS3 RNMT LIN28B PER1 PPARGC1A TRADD FOXN3 RTN4RL2 SAMHD1 MS4A13 FN1 PSEN1 GAB1 FILIP1L CEACAM18 PFDN5 TSPAN31 MAPKBP1 POC1A PEA15 PGM2L1 IFT122 SGF29 ECHDC1 CD58 CCNDBP1 BPIFB6 NXPH2 VWA8 THADA C1QTNF4 OPN1SW DNAAF8 RPL37 PODXL GTF2A1 RALY MGME1 GNPAT TRIM71 STARD9 ACOX2 DNAH2 FADS1 CDR2L NDUFAF2 THEM5 FNDC3B HIP1 CIITA OLFML3 PSMG2 IFNK LATS1 PEX19 MLEC RPS19 FBXL7 TFAP2E IRF2BP2 KCNC4 UNC93A ITM2C USP36 SST GPHA2 SPRED2 SDR39U1 SIRT3 ZC2HC1A LRFN5 TMEM258 YAE1 NF1 MAPK8IP3 NUPR1 FAM168A XRN2 MESD IGSF10 ZNF710 ATAD2B MSL1 UPF2 CHD2 VAMP2 DCTN5 FRMD4B HID1 FGD5 XKR7 DAP3 KIF13B RPS6KA2 SIK1 CFAP299 FOXP1 CDC42BPG RHO IMPDH1 TRIM4 RMI2 TBC1D13 SMOC2 EXT2 PSMC3 SNTB1 CBX1 PDE1C GALNTL5 RGS19 PRTG ARSG RANBP2 TRPM3 ANKMY1 CEL CPLANE1 SYN2 DCTN2 FYB1 CABP1 ATP6V1D CTDSP2 TMEM140 PLIN3 TMEM62 VSIG8 HECTD4 GMPR2 INPP5E MAGI3 COL27A1 RTP1 IZUMO1 MGAT1 ANO1 RUSF1 LEMD3 IQCM SELE CACFD1 SLC24A5 DHTKD1 CLEC4F KIF6 ZNF175 AEBP1 KHDRBS1 OTULIN LDB1 ADD2 PIGU MTMR12 BMPR2 PCGF3 TNFAIP3 GRIA4 ZKSCAN1 ZDHHC14 TPM4 SUOX EPHX4 EBF4 SDS ASCC3 COL3A1 CALHM5 PEX26 USH1G TMEM163 PPIG MPI ALOXE3 PFDN4 BTBD6 SLC26A1 ING3 FIGLA DEFB121 VSIG10 TOM1 DMBT1 PCNX2 GTPBP8 PILRA SNX29 PNPLA5 LHB TGM2 SIGLEC5 LRMDA TADA3 ADAMTSL2 RINT1 ADAM7 DLX1 PLEKHN1 TUBA1A NKX6-2 PRKCE ABHD1 OVOL1 CDC20B TRMT61B MITF ARB2A QPRT SPTBN5 GCK TRAF1 UBALD1 PTPRK PRR14L PDGFRA CFAP46 WWC1 TRIO GLT8D2 JPH1 CCNB2 CLINT1 BOLA2B MPPE1 CNDP1 CAVIN4 CHN2 MCOLN1 NOL4 MYL11 CCND2 NAALADL2 TPRG1 CENPB ANXA11 ZNF106 TM9SF4 SMG6 ERLN TOX DNER MAB21L4 SNAP23 GPBP1L1 CPS1 RAB3B JPT1 SULT4A1 C2CD4C CSF1 WASF2 WARS1 PCDHB7 RAPGEFL1 KPNA4 DYM MAP4K2 STMN1 SFMBT1 BPTF OTOP3 NRIP1 UNC13B PIK3CD UNC79 MRPS7 TTC7B ARL2 ZER1 BCL6B HDC SLC35F3 ARMC7 TTBK2 ZRANB1 MLLT3 KCND2 ZIC2 ACTR10 HM13 XPO7 TCF20 MC4R GJA10 DGKI DACH1 ETAA1 SEPHS2 IL19 DOCK6 GTF2A2 PAK5 ACTL6B BNIPL CNDP2 CRTC2 APOBEC3F SUN2 KLRF1 LNX1 RCBTB2 TAF4B ADAMTS17 TEX2 SNX13 PARD3 LOXHD1 COMMD4 ACAD11 CP ARHGEF25 MB21D2 UPB1 IL27 P2RY13 CCR7 NPM2 BGLAP MAPK1 ADAMTSL1 NFKB1 C6 CAMKK2 DUSP28 NOL3 SLC39A1 PALS1 TCF7 GLIS1 CCRL2 KCNH1 RAB37 ZBTB34 AVIL SLAMF1 CHIC2 LYPD4 TSSK4 NKX3-1 FBN3 TNR MBD6 DMRTA2 GABRA4 FOS IL12B KCNT2 CPEB2 ABR GUCD1 GLCCI1 CUX2 SHPK CDX2 KCNIP1 CCDC17 KIAA0319L MAP3K14 CDK2 AP5S1 ZNF512B PRKCA COL5A2 PIP4K2C SPATA32 MTMR9 ATP8B4 ATXN3 COMMD10 ARCN1 IPPK KCNQ3 MYEF2 GZMA ARF3 PDCD11 SORCS3 AFDN NCKAP5 CPED1 TMEM107 CSF3 SAMD10 ELAVL4 DMXL2 SBK2 NEIL3 RAD21 KCTD2 LYPLA2 SDR42E1 BASP1 CD207 GRAMD1C HOXD13 PCSK5 RARG MYLK4 COL10A1 SPI1 PPP2CA MSRB3 ERCC1 FAM120A L3HYPDH FSHR RFC1 EPHA6 STAT5A RNH1 TP53 ACAA2 RASAL3 LNX2 OVOL2 PAPPA2 SETBP1 HOOK1 GABPB1 ISG20 FBXO36 CNBD1 PDE4B RIGI LRRC46 HIPK1 PSMA7 FKBP6 PIGL PITHD1 CRY2 PSD3 RNF175 ENDOG SLCO3A1 BNIP3L ADGRL3 CASR FSIP1 CMKLR1 CSTA ARG2 TSNAX HEPHL1 SLC39A13 EXOC6B SLC5A3 EIF3H ATRNL1 KCNA4 CNR1 ANKRD6 PLAAT3 MFN2 GATA4 HMOX1 CLN5 CASP8AP2 MYO9A EVI2B GHDC DET1 IKZF2 SAR1B ADARB2 TNS1 PADI2 UBA5 SLC16A6 PSMA5 KAT14 TINF2 CDR2 YTHDF1 RBM28 NKX2-6 DUSP7 COL14A1 COQ5 DEPDC1B FGF23 NRXN3 RPL35A NKX2-4 CADM2 SLC6A2 DTNB TMEM69 FAM219B FNBP1L CMSS1 BACE2 POFUT1 ATG2A NAA80 SCFD2 NPR3 DCDC2B KCNK1 VNN1 TTLL9 EIF4E GXYLT2 ZFR WSB1 TBXT NYNRIN HYCC2 ERCC5 RNF146 FAM217A EXD3 TAOK3 SEH1L LRRC71 RMND1 SORT1 FLT1 SOX18 TTC36 SLX1A CWC25 KIF2C DPRX MOB1B WNT5B ARFIP1 LTB4R ZNF703 MARCHF4 ST6GAL1 NIM1K HLTF RHOC IL2RB ZNF852 PCGF6 FOSL1 HILPDA CTNS ALOX12B HSH2D TLDC2 SMIM15 EPHB6 WDR27 LTK TRAPPC3L ITGA1 PPP1CB TMEM175 CREB3L4 KCNK13 ABHD2 TSPAN33 PTPN5 DNMT3B RNGTT ANKRD13D LINGO4 C1QTNF5 RACGAP1 OST4 MXI1 NOL11 PHOX2A LYRM2 MAP3K21 PRKCD WASHC4 G0S2 RXFP2 CBY1 ETNK1 PCMTD2 EPHA5 LBHD2 RUFY1 PRKAG1 SEZ6L2 MMAB RIN3 TLN2 WDR37 XTBD1 DNAH9 EIPR1 SF1 CYTH4 EBF2 EDIL3 RPS15A PPP1R14A FOLR2 GYS1 PLPPR1 FYCO1 FERMT2 EP300 ABCD3 CSRNP3 SGPP2 FGF10 CRIM1 CCDC28B TRPM5 PSMA3 HADHB SAC3D1 PPM1J EVI2A KDM2B PALB2 ZNF789 EPRS1 MINDY1 TARBP1 MSI2 SOCS4 PACS2 IGSF22 DRG1 HEPACAM TNS4 SDK2 NCF1 MEN1 INO80 FAM131B AP2A2 TMEM201 WNT8B CUBN PRRX2 ZC3H7B SLC16A5 RPN1 GEMIN7 CCR4 MYT1L HCRT CDADC1 TNP2 PDE10A POU2AF3 RAB5B GNAL ARPIN NUDT14 GCGR CCL20 AGMO SP2 PRP4K PLD4 SEMA4A TEX44 BPIFB2 DEPDC5 SLC24A3 RNF11 GFI1 MGRN1 LAMA3 CLK2 KHNYN GPX1 TUBA1C MINAR1 GABRB1 SBK3 ARMH3 ACTN3 TMEM266 PYGO1 ARHGAP1 BACE1 WIZ CERS1 USP32 ASPN EEPD1 RPS6 NAALADL1 BHLHE40 MYRF WDR91 AP4B1 KIF3B LNPK NSUN5 HMGCS1 FAM227A TBC1D15 RCL1 SBDS SH3PXD2A TRIT1 TMEM225B RRM2 SLC16A12 MDGA2 SETMAR METTL1 PRICKLE2 PTDSS2 USP34 LCMT2 TMOD3 FAF1 CD79B IPO4 ASH1L NQO2 TICAM1 TUSC2 PCDHB5 PHLDB2 NCAPD2 QTMAN SAMD4A EMB GPR55 MRPS6 COL23A1 TUBB6 HES7 ETFA MGA RSAD1 SYT6 AGAP2 RCBTB1 USP3 PLCB4 COBL FBXL17 UBE3C NPBWR2 LMLN ANGPTL7 SHISAL2A PGAM2 ZFP3 RNF170 SETDB1 CEACAM19 PPP4R3A AHCYL2 SCNN1A LRRC57 NCOA3 ZFP28 RBM4B INPPL1 SSH3 CALD1 FBXO32 IFFO1 SYTL2 MLYCD TXLNA ZEB1 CSMD1 CFAP74 PALM2AKAP2 VSTM2B SPECC1L HYAL3 SFT2D1 RBM20 KIAA1755 VRK1 GABRA2 PRKAR2A TNF C2CD4D RRBP1 CNTNAP2 MYT1 ADRM1 CPLX1 MCM5 RARA PRSS36 ZNF354A CYTH1 GARIN1A TAF5L GFI1B ATXN10 ERGIC2 FEM1A RAB5C MRO LIN52 NCR3 AKAP7 ACSF2 CLEC16A DENND4B FUS TXLNB SLC14A2 BAZ1A JAK1 FASTKD1 ARHGEF4 EPHA2 RASIP1 CRNN BPIFA3 ZNF292 IL38 PTMA POMT2 SDR9C7 ARMC3 PTPN13 CTIF B3GNT9 CHRM3 RBM47 ATP6V1E1 PLAGL2 SGCD PLOD1 MAGI2 EZR PCDHB15 SFI1 HIPK2 FAM117B OTUD7A FGD2 GPR137C ZBTB35 BNIP2 SMG1 ACOXL NDUFB3 PLCG1 JARID2 DDIT3 MCCC1 PRPF6 CBX7 TG DGKZ FLNC EIF4G3 LPAR6 RAPSN OTUD1 SLC38A2 EPB41L4B NOL6 CCDC138 PATZ1 OMG ATP5PD SRSF3 DARS2 PRKAG2 IREB2 NOP2 RPH3A FAM186A SCG2 GNAI1 AQP6 FGF6 GLIS3 GPX7 ROBO1 MAPK4 SBNO1 VPS13A BPHL WIPF2 OPRL1 CENPM LTF MLNR SLC4A9 WDR43 MTA3 DUSP22 TOMM7 LAMB3 HYAL2 TMC6 MACROD1 VPS13D NUCLEOLIN ENOX1 ARPC4 AFG3L2 HSPB9 ASTN2 CDH1 CAPZA1 LST1 ZNF385C MAP4K5 KCNK16 SMURF2 LHFPL3 ZKSCAN5 AEN ATIC YIF1B P2RY12 PLB1 GPHN PPP1R37 FBXL3 RB1 BCL2L15 TAF5 NT5C2 CHMP4A BICDL1 PPP2R2A PRKD1 EYA3 TXNDC12 KPNA3 NAT14 USP2 FEN1 ETS1 ECM2 CDH23 KCTD20 LRRC74A SH3RF3 BRD2 ELFN2 SFRP1 KATNIP ANP32A TMEM126A NUP43 EPS15 CMYA5 TCEA2 NAB1 RNF24 SPRTN DDHD1 SIAE GRID2 HARBI1 ARHGAP21 ACTL7B FGFR4 KCNH4 FNDC3A MUS81 TMEM126B CDYL2 NUP210L ENTREP3 AZGP1 TMEFF1 AK2 EVX2 CHAD DMRTC2 ATP8B1 BPGM DNAJC5 ATXN2 ERN1 PLA2G4B FHIT HECW2 SPDYA PNPLA6 WNT10B PIP4K2B AADACL3 BPIFB4 CCBE1 HOOK3 POPDC1 FLCN INA PPM1E CTNNBL1 SETX NDUFAF1 PRKAA1 SMPDL3B PLAAT5 LRRC3C SOCS1 CCL24 COMMD8 TZMP1 SLC5A1 GTPBP1 NUP85 DONSON SRSF4 OSBPL9 GART RAD54B AGBL3 AQP5 ESAM CAPNS2 NOL4L TANK LARP4B PSMB2 ATXN7L1 MAST4 SLAMF6 ALX4 GRK2 CIDEB BNC2 MAP2K4 MICAL3 RABEP1 ZNRF1 RIC8A ADGRE2 PARD3B NTAN1 OS9 CAMLG WIPF1 DTX3 DVL3 ARHGAP29 TMEM41A IARS1 EEFSEC PGM1 RANGAP1 EMILIN1 DIP2A TNFSF18 RMP64 AKAP9 ATP10A FAM124A OSBPL3 ZNF358 HMGA2 PLCG2 OSBPL7 RPAP1 GAK FRY CXCL14 L2HGDH ADCY6 GDAP1 NDUFS3 DENND4C EIF2B5 ANKRD33 LARP4 SLC61A1 FSD1L EFNA4 CARF CLPX RORC SOX5 STRA8 BAAT DLK2 CDH12 LY96 OGDH RNF34 AHCYL1 XKR5 MAP1B IFTAP NOL10 SLC25A33 GUCY2D TMEM196 DENND5B F3 CHAC1 MAGOH PELO TIGAR METAP1D DPP8 NCDN DRC9 RNLS MSH2 CLN3 ZNF18 IKZF1 HOMER3 ADGRF3 SETD1B HMG20A CD300E SPEF2 USP6NL TAAR1 ZNF827 TBC1D31 NUP88 CHP1 PHETA1 PLA2G2D EFCAB10 SLC25A29 NLRP12 CHD4 SLC30A1 SPA17 CEP112 GCNT1 HCFC2 MAJIN JTB FMNL2 RERE UBL4B SNX15 RAP1GDS1 SHQ1 SEPTIN3 CLOCK NTMT1 IDUA NRXN1 PDZRN3 RTN1 MRPL58 CASQ1 LINGO2 RIPK1 KIAA1217 PAFAH2 TRPV6 RNF111 KLHL3 AQP3 MRPL10 FOLR1 CCL26 PUS7 TPH2 SCRN2 USP4 ADAMTS13 WDR75 PAK1 PRRT4 GPR142 NPPC XKR6 ENPP2 POP5 GSDMA PHAF1 ROR1 DYNLT2 LRRIQ3 CEP170B GAPDH NEDD4 RSPRY1 GDA AK8 POLR3E MYMK ACTL7A SPMAP2 ATP5ME UBE2B SLCO4C1 ZNF660 STIM1 GCN1 NCOR1 MTPN FLRT1 ELP1 FBXO24 SLC39A9 RSBN1L GGA3 XRCC5 SUMF1 POLM PTPRN2 NADK POU3F3 CDK4 LPAR5 PDCD7 WRNIP1 SPN DHX58 COL8A1 XKR4 SLC16A14 CC2D2B G2E3 CFAP45 ITGB6 MPST TEC ASXL2 MIF4GD RABGAP1 NAGA ADAMDEC1 BTBD7 SUSD4 SLC9A1 PRDM2 PARP1 XDH ZNF511 DSTN TTC39A THRA MRRF TAF7 JMY PMEL CCDC60 LMBR1 MAPK1IP1L SYT17 KSR2 CD2BP2 CZIB CNNM2 SLC22A8 POLR1D ZBTB7A ZNF384 GADD45A HSD11B1 SLC49A3 PSMD9 FUT2 TIMP4 DDX24 DMRTA1 PRCD PVR FAM3C STK35 GABBR2 FLG TOP2A IFT46 BEST4 SMIM5 CERS2 ADAM28 SUSD2 FKBP1A CCDC40 KDSR BATF2 PHF21A SLIT3 ZFC3H1 C8B TOPORS KLHL25 ATP6V1F CELF1 SERPINB7 RNPEPL1 ZCWPW1 B4GALNT1 CIDEA HDAC4 CDH2 GNG10 TSPAN5 CEP164 PKP2 TC2N SCAMP5 MOB3B PHF20L1 SND1 RAB13 MAP4K4 MSANTD2 STON2 SYTL3 RPS8 DGKQ RLBP1 CALML6 RFK APOBR PSAP HACE1 AP2M1 SON ATP1B2 CTSK NRG3 GUF1 FRAS1 LDLRAD4 PYM1 KIF1B TRIM67 VSIR DEXI NCSTN ABCC10 KCNU1 CAPN10 PPP1R13L CRADD PAPLN JMJD7 BRF1 C1QTNF3 SLC16A11 CTSW CDC25B CDAN1 RALB PLA2G4D RORA EFNB3 URAD METTL15 RBFOX3 GABRD LAMP3 SP6 MTIF3 CREBZF CATSPERB CD300LD PRDM1 SLC25A19 COPA ITGB1 GTPBP4 NFYB PLEKHH2 NDUFB6 INPP5A KCTD13 FAM180B CTSS SACM1L RCHY1 HCN3 YTHDC1 TNFRSF1A ZNF385D TULP2 BTF3L4 RAVER2 TST NTRK2 CYGB JPT2 HCK MUC6 ZBTB37 PPP2R5B DGKA AMZ2 PSMC1 UCKL1 ARL5B RALGAPA1 GLB1 ZNF628 ITGAL HSP90B1 ZNF286A CARD6 GULP1 ZBTB43 PIAS4 CEP83 THSD1 CD84 ACAP2 OSR2 PREB RPP25 FANCC ZNF408 TFR2 NELL1 KBTBD4 ADAM8 ZNF407 CPQ SEL1L PTPN22 TDRKH ARL6IP1 DDX56 HOMER1 FGGY NEDD8 RNF26 UBE2D3 RPAP2 PPHLN1 KAT2A WDHD1 CEACAM16 UBAP2L IKZF4 LTBR APOBEC3A LONP2 ZDHHC12 RPUSD3 ZNF768 SELL EEF1AKMT3 EXD1 KLF2 CDKAL1 AZIN2 MYCL LGALS3 OTOP2 TSHR SS18L1 GNB1 PDHB RNASEK DLGAP2 REXO4 EMP1 GSTZ1 ING4 ARMC5 AOPEP NRP2 CIB3 OSBPL1A HAUS2 ABCB1 UIMC1 MYG1 ACSM1 FIP1L1 DHH NSMCE2 CTTNBP2 VSIG2 HDAC9 NCAPD3 PPP2R1A ERMARD PTBP3 SLC6A17 DIPK1A ADRA1B EXOC3L4 EPS15L1 MGAT5 MGAT4C TRIM16 VAV3 FAM81A CRYZL1 LTB DYNLL1 IFIT3 BBX BPIFA1 CRACD HPD ZBTB7C PDE4D VOPP1 DNAH7 MTOR TNIK PARP16 NTN5 IMPA2 PRUNE2 PAWR PECR AGPAT5 NPEPPS SPMIP1 RNF32 TJAP1 ANXA3 FER MYO5A FAR2 CFAP251 GRM5 AMPH TBX2 ZNF771 LECT2 RNF19B LSM14B SFRP2 DNAH5 PTGER3 LIMS1 HPCAL1 NRF1 HMGB1 CD226 BIRC7 FMOD TRERF1 CABIN1 DNAJC13 TNRC6C RASGEF1B KL MAF RAB8A TMX1 RTN4 DTNBP1 WRAP53 APPL2 SCCPDH STX8 ANTXR1 GLDC TYRO3 ZYX NUSAP1 KLK14 MBNL1 STPG2 PRDM11 OXCT1 TBC1D10B LAMA5 LMBRD1 ZNFX1 IARS2 TTF1 TM9SF1 NRGN CORO1A CTXND2 TIGD3 MGAM TBC1D21 ETV3L PCOLCE CELF2 DDIT4 TNFRSF19 POM121C BCL2L1 GHR ACAD10 SCAMP3 THAP1 DIS3L2 ELOA FBXL8 TMED4 QKI PRKCB MAVS TOP1 KRT74 IFIT5 TMEM25 ALDH1A2 GPR21 FAM168B ORC2 PID1 ASXL1 MYLK HP1BP3 CEP128 TBC1D16 MROH8 EDN3 ELP4 DCAF5 CTNND2 GPR87 PPFIA2 MROH2B RPN2 IMPACT RCE1 LIMD1 SORL1 IL10RA AUTS2 CRBN RUFY2 ADD3 SEC16A GRIK2 IGFBP4 PIBF1 LIPH SLC4A7 RPS27 STKLD1 MVK SAXO5 REXO5 MED24 AMACR KCNIP2 TMEM68 TMEM154 KIF19 EXT1 HIF1AN EREG ALDH6A1 PROP1 URB2 HPS5 RNF214 SKAP1 HPS6 SLC29A3 TIAM1 NEDD4L RPL14 TXNDC16 EIF4ENIF1 CTSF MED13L KIAA0825 RUSC1 KDM2A PRUNE1 ZNF318 ESPL1 SCGB1C1 MAMSTR CLK4 PTPMT1 KMT2A PEAR1 JAZF1 KMT2D FRMD8 SNAP91 ABTB3 HNRNPH3 GPC5 ELOC RNF10 HAAO TNPO3 SMO LRFN4 PLEKHH1 PHF11 CFTR RNF180 NDUFB8 IL33 PDE6B FTL MAP3K13 FGFRL1 MDN1 PACSIN1 ABCC11 DNM3 C8A TMEM169 ZMYM4 RPL11 NT5DC1 BLNK CDIPT MDK TTC28 XCR1 EFNA3 COLEC12 TUBGCP2 CNTN5 ANXA9 TTC1 CEP76 NEIL2 RBL1 MAP2K3 LAP3 TMEM70 PLXDC2 RPTOR AGXT PERM1 NUP205 ERI2 PPP4R2 VEGFA DIP2B BCAS3 GATAD2B NOP58 PFKFB2 HSF4 SOX13 ATL1 TGM7 IQGAP1 ZCWPW2 RERG DCTPP1 CLCN1 PRR18 ACER2 AGBL5 TAF2

Column: Table1.xlsx-Table_S10-Table_S10_The_single-coat_fleece_and_double-coat_fleece_KFGs; Table1.xlsx-Table_S17-Table_S17_Machine_learning_screens_key_genes_for_single-coated_fleece_traits
Genes (106): RMI2 CORO1A GTPBP4 LIMA1 PNKD TBC1D8B IRF2BP2 MBNL1 CYTH1 TCF7 PTMA PIP4K2C UPF2 HSP90B1 FGGY RPS19 P2RY13 RPN2 PTCH1 SLC29A3 RRN3 CDADC1 SLC39A13 CASP8AP2 KIAA0319L JOSD1 ELOA HNRNPH3 VSIR SNX15 RPL37 SAR1B CEACAM19 CCDC138 CTDSP2 ARL2 PLAGL2 POLA1 KLHL4 NCOR1 KCNIP2 MICU1 KRT71 HPS5 TUBGCP2 EYA3 LAP3 PLS3 TTC36 NPR3 SPI1 POPDC1 FEN1 PSMC3 FBXL3 CBX1 WDR75 IFNK DNMT3B IFRD2 FYCO1 TP53 GXYLT2 MC4R SCG2 NFE2L1 AKAP4 ARSG PCCA LNX1 CHRDL1 FADS1 QPRT ABCF3 CNNM2 DENND5B OMG RNF11 PSAP LINGO2 CACFD1 BACH2 STMN1 GABRB1 EGFR ARID4B LPCAT2 KPNA4 SCRN2 PPP4R2 BPIFB6 FBXO36 TAF4 AGBL5 KIF3B SLC2A6 GHR PAK1 MPI NPEPPS MAML2 EPRS1 TTC28 ZBTB38 MAP4K2 POU2F3

Column: Table1.xlsx-Table_S10-Unnamed_1; Table1.xlsx-Table_S18-Table_S18_Machine_learning_screens_key_genes_for_double-coated_fleece_traits
Genes (101): IL33 ATP6V1E1 TXLNA FLNC DUSP28 ADD3 PHF20L1 MAPDA DARS2 ING4 NOC2L ASXL2 MAP2K3 ARG2 ITPR1 SLC61A1 IMPDH1 CMKLR1 LY96 KPNA6 ZBTB34 CWC27 CCNB2 ARAP2 DHX9 SNX29 ALOX12 TLE4 NUP85 PRP4K MGA ATP5ME PRKCE SEMA3D PRPF6 ZKSCAN1 FNBP1L YTHDC1 NTN1 SLC46A3 LINGO4 NEDD8 ITSN1 IQGAP1 MYEF2 RAD21 KCTD20 TICAM1 KIF1B TGM1 RNH1 NPR3 CDC6 SLC25A19 PDGFRA AEBP1 OSBPL9 ATP2B2 CWC25 HAX1 DNAJC5 ZNF358 DIS3L2 FBXL7 SHOC1 ZNF512B BET1L HMGCS1 COMMD4 EPS15L1 PDCD11 SLC24A5 RAB11FIP4 CAPN10 MRPS6 POLD2 DCDC2B CALU RABEP1 CEP120 DCTPP1 TC2N BHLHE40 ANXA11 TGM7 MB21D2 CCL26 PIGU ITGA1 SAMD4A CALD1 DMRTA1 MGAT5 BCL6B SLC16A5 ING3 RBM28 SPRED2 SYN2 BICD1 AOPEP

Column: Table1.xlsx-Table_S13-Table_S13_Protein_protein_interaction_network_of_KFGs_in_the_double-coat_fleece_trait
Genes (28): SLC16A5 CWC27 ZNF358 FLNC CWC25 DARS2 ATP6V1E1 IMPDH1 EPS15L1 ASXL2 ITSN1 PDCD11 DNAJC5 COMMD4 LY96 BICD1 CCNB2 IQGAP1 BET1L DHX9 NOC2L AEBP1 ARG2 FBXL7 DIS3L2 FNBP1L PRP4K MRPS6

Column: Table1.xlsx-Table_S13-Unnamed_1
Genes (26): CDC6 PRP4K RABEP1 TC2N MRPS6 ITGA1 CWC27 NEDD8 IL33 ZNF358 LY96 FBXL7 EPS15L1 SLC16A5 PDGFRA PDCD11 ITSN1 DHX9 TICAM1 SYN2 PRPF6 COMMD4 POLD2 RAD21 RBM28 ZNF512B

Column: Table1.xlsx-Table_S15-Table_S15_Protein_protein_interaction_network_of_KFGs_in_the_single-coat_fleece_trait
Genes (27): GXYLT2 LAP3 FEN1 LINGO2 PLS3 IFRD2 FGGY GTPBP4 STMN1 NPEPPS CASP8AP2 ARID4B KLHL4 HSP90B1 P2RY13 CTDSP2 RPS19 BACH2 PTMA RPL37 POLA1 IFNK IRF2BP2 EGFR EPRS1 KIF3B NFE2L1

Column: Table1.xlsx-Table_S15-Unnamed_1
Genes (25): RRN3 GTPBP4 NCOR1 RPS19 TTC28 PLAGL2 POLA1 KPNA4 PPP4R2 RPN2 NPEPPS IRF2BP2 OMG RPL37 WDR75 TP53 PTCH1 PSMC3 NFE2L1 LINGO2 RMI2 LIMA1 HSP90B1 TBC1D8B VSIR
